Gene lists read by software from the paper's tables and supplementary files (Rummagene). Names were converted to human gene symbols, whatever the organism studied; row order is not kept.

Genes (8): PTPN2, IRGM, NKX2-3, IL23R, TNFAIP3, ATG16L1, MST1, IL12B
Column: v1.xml-Table_2-Unnamed_3

Paper: PMC2719289
